Paper: PMC10996199
Gene lists read by software from the paper's tables and supplementary files (Rummagene). Names were converted to human gene symbols, whatever the organism studied; row order is not kept.

Column: 12906_2024_Article_4439.nxml-Table_1-CYP_enzyme
Genes (7): CYP1A1, CYP1A2, CYP1B1, CYP2A6, CYP2C19, CYP2D6, CYP3A4
